Paper: PMC9706027
Source: Rummagene, which extracts columns of genes from supplementary tables. Genes are given as human symbols even where the study used another organism, and not in the table's order.

Column: jmb-31-12-1701-supple.pdf-3-PIG26
Caption: stocked immediately into -80°C deep freezer to maintain stability of microbiota from the feces (**Table S1**)
Genes (5): ANXA4 FOXM1 EPRS1 DNAL4 SPARCL1
